Paper: PMC8862343
Source: Rummagene, which extracts columns of genes from supplementary tables. Genes are given as human symbols even where the study used another organism, and not in the table's order.

Column: 13046_2022_2286_MOESM1_ESM.docx-1-Gene
Caption: 3000. After 24 h of transfection, the medium was replaced with fresh DMEM, containing **1**  Additional file 1: Supplementary Table 1. The shRNA sequences. Supplementary Table 2. The primer sequences for RT-qPCR. Supplementary Table 3. The primer sequences for ChIP-qPCR. Supplementary Fig. 1. Inhibition of TGF-β signaling could reverse the biological function conferred by ITGA2 depletion. (a and b) PANC-1 and AsPC-1 cells infected with sh-ITGA2 or sh-SMAD2 were harvested for colony formation assay (c) and CCK-8 cell proliferation assay (d). Each bar represents the mean ± SD of three independent experiments. ***P < 0.001. (c-e) Statistical analyses for protein level identified using Western blot analyses (Figs. 4d, h and 7e). Each bar represents the mean ± SD of three independent experiments. ***P < 0.001. Supplementary Fig. 2. Change in SMAD3 expression could affect the role of SMAD2 in the TGF-β signaling. (a-c) RT-PCR was used to determine the mRNA expression level of CDKN2B (a), CDKN1A (b) and SERPINE3 (c) in the PANC-1 and AsPC-1 cells infected with sh-ITGA2 and/or sh-SMAD3. GAPDH served as an internal reference and repeated in triplicates. ns, not significant; ***P < 0.001. (d) Western blot analysis was used to determine the protein expression level of CDKN1A and CDKN2B in the PANC-1 and AsPC-1 cells infected with sh-ITGA2 and/or sh-SMAD3. GAPDH served as an internal reference
Genes (9): GAPDH, SMAD4, SERPINE3, ITGA2, CDKN1A, CDKN2B, SMAD2, TFCP2, SMAD3
